Source: Rummagene, which extracts columns of genes from supplementary tables. Genes are given as human symbols even where the study used another organism, and not in the table's order.

Genes (34): TGFBI, CAMSAP3, RNF44, BAIAP2, COL1A2, GPX1, FBN1, FBN2, TLR3, ACAN, COL3A1, ELN, LOXL2, FN1, VIL1, RASAL3, EMILIN3, NDRG1, FGF1, ADAMTS2, COL11A2, PHACTR2, COL11A1, CNPY3, STIM1, FGF9, FIBP, EMILIN2, LOX, FGF18, ITGB1, RIPOR2, DNM2, CDC42BPA
Column: 12861_2021_Article_240.nxml--Gene_name
Caption: combining them with GO annotation, we identified 36 genes involved in fibre production (Table **2**)  Annotation of genes related to fiber formationCOL3A1COL11A1COL11A2COL1A2ADAMTS2LOXLOXL2VIL1PHACTR2TGFβ1ACANTGFβ2TGFBICAMSAP3CDC42BPABAIAP2RASAL3ITGB1DNM2STIM1RNF44NDRG1FGF1FGF9FGF18FIBPCNPY3TLR3FN1FAM65BGPX1FBN1FBN2EMILIN3EMILIN2ELN

Paper: PMC8056501
